Paper: PMC2639061
Source: Rummagene, which extracts columns of genes from supplementary tables. Genes are given as human symbols even where the study used another organism, and not in the table's order.

Column: dmn040.nxml--Gene_locus_protein_name_and_its_function
Genes (14): ACE, AHSG, COL18A1, EMX2, GALT, KRAS, MMP1, MMP3, MMP7, MMP9, PTEN, SERPINE1, STAT6, VEGFA
